Gene lists read by software from the paper's tables and supplementary files (Rummagene). Names were converted to human gene symbols, whatever the organism studied; row order is not kept.

Genes (30): CCSER2, HK1, HK2, HTR1A, HTR1B, HTR1D, HTR1E, HTR1F, HTR2A, HTR2B, HTR2C, HTR3A, HTR3B, HTR3C, HTR3D, HTR3E, HTR4, HTR5A, HTR6, HTR7, LDHA, LDHB, PDK1, PFKL, PFKM, PFKP, PKM, SDHA, SIRT3, SLC16A1
Column: 41416_2019_Article_640.nxml--Gene
Caption: For RNA extraction, cells were seeded in six-well plates (**1**)  Primers used for qPCRForwardCCSER2HK1HK2HTR1AHTR1BHTR1DHTR1EHTR1FHTR2AHTR2BHTR2CHTR3AHTR3BHTR3CHTR3DHTR3EHTR4HTR5AHTR6HTR7LDHALDHBPDK1PFKMPFKLPFKPPKLPKM1PKM2SLC16A1SDHASIRT3

Paper: PMC7052254
